Paper: PMC11904040
Gene lists read by software from the paper's tables and supplementary files (Rummagene). Names were converted to human gene symbols, whatever the organism studied; row order is not kept.

Column: 18_2025_5627_MOESM1_ESM.xlsx-Table_S1D-Unnamed_1
Genes (9): ANO1 GAPDH SCNN1G ESR1 SLC26A9 LGR5 SCNN1B CFTR SCNN1A
